Gene lists read by software from the paper's tables and supplementary files (Rummagene). Names were converted to human gene symbols, whatever the organism studied; row order is not kept.

Genes (207): ABCA6, ABCA8, ABCF2, ABO, ACAN, ACSF3, ACVRL1, ADAM15, ADAM23, ADGRL2, ANKRD55, APOH, ASAH2, ASGR1, B4GALNT3, B4GALT1, BACE2, BANP, BBX, BCAN, BCO2, BST1, C1GALT1, CADM3, CD200, CD200R1, CD300C, CD300LF, CD33, CDH17, CDH6, CLEC10A, CLEC1B, CNTN5, CPA2, CPM, CRIP2, CRIPTO, CRTAM, CSF3R, CTNNB1, CTRB2, CTSC, CTSS, DBF4, DPEP1, DPY19L3, DSG3, EPHB6, ETAA1, EXOC3L4, F12, F7, FAM221B, FAP, FBXO44, FCAR, FCRL2, FCRLA, FGFR2, FGFR4, FHIT, FLRT2, FOXD2, FPR3, FRZB, FUT2, FUT3, GALNT4, GALT, GCKR, GDNF, GFRA1, GGT5, GNPTAB, GPC5, GPLD1, GPNMB, GSTP1, GYPA, H1-3, HEATR1, HLA-B, HLA-C, HLA-DQB1, HLA-DRB5, HRG, IFI30, IFNL1, IL32, IL5RA, IMPA1, ITIH4, KDELR2, KIR2DL3, KIRREL3, KLB, KLKB1, KNG1, KPNB1, KYNU, LAIR2, LAYN, LEPR, LILRB5, LPP, LRPAP1, LXN, LY75-CD302, LY86, LZIC, MACROD2, MAN1C1, MATN3, MCCD1, MDGA1, MED24, MGAT5, MMP25, MRC1, MRM2, MSR1, NAAA, NCAN, NFATC3, NLRP12, NPHS1, NRCAM, NTRK3, ORM2, PAEP, PARD3B, PCNX1, PDGFRA, PDIA2, PHC1, PLCB1, PNLDC1, PNPLA3, POC1B, POLB, PROM1, PRTFDC1, PRTG, PSCA, PSG1, PVR, PXYLP1, RAB40C, RAD54L2, RCOR1, REST, RGMA, RNASET2, RNF39, ROBO2, RSPO1, RUNX3, SCARA5, SCARB2, SCARF2, SCGB1A1, SERPINA1, SFMBT1, SFRP1, SH2B3, SIGLEC1, SIGLEC9, SLC9A5, SLFN12L, SMOC1, SMOC2, SMPD1, SNCG, SOX17, SPOCK1, SPPL2A, SPTSSA, ST3GAL4, STAB2, STIMATE, STRA6, TBX3, THY1, TLE4, TLK2, TLR3, TM6SF2, TMEM163, TMEM176B, TMPRSS5, TNFRSF21, TNFSF13B, TNR, TRPS1, TSPAN14, ULBP1, UNC5C, VSTM1, VTN, VWC2, WWP2, ZFP90, ZFPM2, ZNF169, ZNF236, ZNF800
Column: media-2.xlsx-1_Main_Hits-Unnamed_17
Caption: and up to 5013 individuals (mean age = 49.6, percentage females = 56.1%, see **Supplementary Tables 11**)

Genes (103): ABHD14B, ACVRL1, ADAM15, AOC1, ASGR1, BCAN, BST2, CADM3, CCL27, CD200, CD200R1, CD300C, CD300LF, CD302, CD33, CD38, CDH15, CDH17, CDH3, CDH6, CLEC10A, CLEC1B, CNTN5, CPA2, CPM, CRIP2, CRIPTO, CRTAM, CTSC, CTSS, DKK4, DPEP1, DPEP2, DRAXIN, DSG3, EPHB6, FCAR, FCRL2, FGFR2, FHIT, FKBP5, FLRT2, FUT8, GDNF, GFRA1, GGT5, GPC5, GPNMB, GSTP1, IFI30, IFNL1, IL32, IMPA1, ISLR2, KIR2DL3, KIRREL2, KLB, KYNU, LAIR2, LAYN, LEPR, LXN, MAD1L1, MATN3, MDGA1, MSR1, NAAA, NCAN, NMNAT1, NTRK3, PAEP, PLA2G10, PRTFDC1, PRTG, PSG1, PTS, PVR, RBKS, RGMA, RGMB, ROBO2, RSPO1, SCARA5, SCARB2, SCARF2, SCGB1A1, SFRP1, SIGLEC1, SMOC1, SMOC2, SMPD1, SNCG, SPOCK1, TMPRSS5, TNFRSF12A, TNFRSF13C, TNFRSF21, TNR, TPPP3, UNC5C, VSTM1, VWC2, WWP2
Column: media-2.xlsx-4_LD-pruned_SNPs_in_MR-Supplementary_Table_4_List_of_the_LD-pruned_r2_001_genome-wide_significant_variants_of_each_cis-pQTL
Caption: and up to 5013 individuals (mean age = 49.6, percentage females = 56.1%, see **Supplementary Tables 11**)

Genes (28): ADAM15, ASGR1, CD200, CD300LF, CD302, CD33, CDH15, CLEC1B, CTSC, CTSS, DPEP1, FUT8, GDNF, GGT5, GSTP1, ISLR2, KLB, LAYN, LEPR, NCAN, PVR, RSPO1, SCARF2, SFRP1, SMOC1, SMOC2, TNFRSF13C, TPPP3
Column: media-2.xlsx-5_MR_Analysis_Bonferroni_5-Supplementary_Table_5_Mendelian_Randomisation_MR_causal_inference_results_between_the_analysed_proteins_and_UK_Biobank_phenotypes
Caption: and up to 5013 individuals (mean age = 49.6, percentage females = 56.1%, see **Supplementary Tables 11**)

Genes (13): CD33, CDH17, CDH6, CPA2, CTSC, CTSS, DPEP1, DSG3, KLB, LGALS8, MDGA1, MSR1, PRTG
Column: media-2.xlsx-5_MR_neuro-related_traits-Unnamed_1
Caption: and up to 5013 individuals (mean age = 49.6, percentage females = 56.1%, see **Supplementary Tables 11**)

Genes (71): ABHD14B, ACVRL1, ADAM15, AOC1, ASGR1, BCAN, BST2, CADM3, CD200, CD200R1, CD300LF, CD302, CD33, CD38, CDH15, CDH17, CDH6, CLEC10A, CLEC1B, CNTN5, CRIP2, CRIPTO, CRTAM, CTSC, CTSS, DKK4, DPEP1, DPEP2, DRAXIN, DSG3, FCAR, FCRL2, FKBP5, FLRT2, FUT8, GDNF, GGT5, GSTP1, IFI30, IFNL1, IL32, ISLR2, KIR2DL3, KLB, LAYN, LEPR, LXN, MAD1L1, NCAN, PAEP, PLA2G10, PRTFDC1, PSG1, PVR, RBKS, RSPO1, SCARA5, SCARF2, SCGB1A1, SFRP1, SIGLEC1, SMOC1, SMOC2, SNCG, TMPRSS5, TNFRSF12A, TNFRSF13C, TPPP3, UNC5C, VSTM1, WWP2
Column: media-2.xlsx-6_MR_Analysis_FDR_5-Supplementary_Table_6_IVW-based_Mendelian_Randomisation_MR_causal_inference_results_between_the_analysed_proteins_and_UK_Biobank_phenotypes_at_FDR_0_05
Caption: and up to 5013 individuals (mean age = 49.6, percentage females = 56.1%, see **Supplementary Tables 11**)

Genes (74): ACVRL1, ADAM15, AOC1, ATP6V1F, BCAN, BST2, CADM3, CCL27, CD200, CD200R1, CD38, CDH15, CDH17, CDH3, CLEC10A, CNTN5, CPA2, CPM, CRIPTO, CRTAM, CTSC, CTSS, DEFB4A, DRAXIN, DSG3, ECE1, EIF4B, EPHB6, FCAR, FGFR2, FLRT2, GGT5, GZMA, IFI30, IFNL1, IL15, IL32, IMPA1, ISLR2, KIRREL2, KLB, KYNU, LAYN, LEPR, MATN3, MDGA1, NAAA, NBL1, NCAN, NDRG1, NMNAT1, NRP2, NTRK3, PAEP, PHOSPHO1, PLA2G10, PLXNB1, PRTG, PTS, PVR, RGMA, RGMB, SCARA5, SCARB2, SIGLEC1, SMOC1, SMOC2, SMPD1, SNCG, UNC5C, VSTM1, VWC2, WFIKKN1, WWP2
Column: media-2.xlsx-7_eQTL_Colocalization-Unnamed_1
Caption: and up to 5013 individuals (mean age = 49.6, percentage females = 56.1%, see **Supplementary Tables 11**)

Genes (137): ABO, ADAM15, ADAM22, ADAM23, ADGRL2, AP4E1, ARHGDIG, ATP13A1, B4GALNT3, B4GALT1, BACE2, BCAN, BST2, BTN3A3, C1GALT1, CCL3, CD300C, CD38, CDH15, CDH17, CHPT1, CPA2, CRIPTO, CTSS, CYP21A2, DPY19L3, DRAXIN, EFCAB13, EPHB6, F10, F11, F12, F7, FAM216A, FAM221B, FAM3B, FAP, FCAR, FGFR2, FPR2, FPR3, FUT2, FUT3, GALNT4, GBA2, GCKR, GGT5, GNPTAB, GPR15, GZMA, HINT2, IFI30, IFNL1, IL12RB1, IL32, IMPA1, IRF1, ISLR2, ITIH4, JRK, KDELR2, KYNU, LAIR2, LAYN, LILRB5, LMAN2, LY6K, M6PR, MAMSTR, MAN1C1, MATN3, MDGA1, MPV17L2, MRC2, MRS2, MUSTN1, MXD3, NAAA, NOTCH4, NPEPPS, NPR2, NRCAM, NTN5, PAEP, PDIA2, PLCB1, POC1B, POLDIP2, PPARA, PPTC7, PROM1, PRRT1, PRXL2A, PSCA, PTS, PVR, PXYLP1, RAB24, RGMA, RGMB, RGP1, RIOK1, RNASET2, RNF5, RPS6KA2, SARM1, SCARA5, SCARB2, SFMBT1, SLC22A4, SLC22A5, SLC34A1, SMOC1, SMOC2, SNCG, SPAG8, ST3GAL4, ST3GAL6, STIMATE, SURF4, TAPT1, TBKBP1, TBX3, TCTN1, TMEM8B, TMEM97, TNF, TSPAN14, UBLCP1, UFSP2, ULBP2, VMA12, VSTM1, VWC2, WWP2, ZNF236, ZNF696
Column: media-2.xlsx-7_eQTL_Colocalization-Unnamed_4
Caption: and up to 5013 individuals (mean age = 49.6, percentage females = 56.1%, see **Supplementary Tables 11**)

Genes (47): ABHD14B, ACVRL1, ADAM15, ADAM22, ADAM23, BCAN, BST2, CADM3, CD200, CD300LF, CD302, CDH15, CLEC10A, CLEC1B, CNTN5, CRIP2, CRIPTO, CSF3, CTSC, DPEP2, FCAR, FCRL2, FKBP5, FLRT2, FRZB, FUT8, GDNF, GGT5, IFI30, ISLR2, KIR2DL3, KLB, LGALS8, MAD1L1, MRAP2, PRTFDC1, SCARF2, SIGLEC9, SMOC1, SMOC2, SNCG, TMPRSS5, TNFRSF12A, TNFRSF13C, TPPP3, UNC5C, WWP2
Column: media-2.xlsx-10_New_Drug_Targets-Supplementary_Table_10_New_potential_drug_targets_suggested_by_protein-trait_IVW_MR_discoveries_FDR_0_05
Caption: and up to 5013 individuals (mean age = 49.6, percentage females = 56.1%, see **Supplementary Tables 11**)

Genes (76): ACVRL1, ADAM22, ADAM23, BCAN, CADM3, CD200, CD200R1, CD300C, CD300LF, CD38, CDH3, CDH6, CLEC10A, CLEC1B, CNTN5, CPA2, CPM, CRTAM, CSF2RA, CTSC, CTSS, DDR1, DRAXIN, EDA2R, EFNA4, EPHB6, EZR, FLRT2, FRZB, GDNF, GFRA3, GZMA, HAGH, JAM2, KYNU, LAIR2, LAT, LAYN, LXN, MANF, MAPT, MATN3, MDGA1, MSR1, NAAA, NBL1, NCAN, NGF, NMNAT1, NRP2, NTRK2, NTRK3, PDGFRA, PLXNB1, PLXNB3, PRTG, PVR, RGMA, RGMB, ROBO2, RSPO1, SCARA5, SCARB2, SCARF2, SIGLEC1, SMOC2, SMPD1, SPOCK1, TMPRSS5, TNFRSF12A, TNFRSF21, TNR, TUBGCP5, UNC5C, VWC2, WFIKKN1
Column: media-2.xlsx-13_INTERVAL-Unnamed_1; media-2.xlsx-15_LBC1936-Unnamed_1; media-2.xlsx-17_SAHLSIS_Gothenburg-Unnamed_1; media-2.xlsx-23_WHI_EA-Unnamed_1; media-2.xlsx-24_WHI_HA-Unnamed_1; and 1 more
Caption: and up to 5013 individuals (mean age = 49.6, percentage females = 56.1%, see **Supplementary Tables 11**)

Genes (76): ACVRL1, ADAM22, ADAM23, BCAN, BDNF, CADM3, CD200, CD200R1, CD300C, CD300LF, CD38, CDH3, CDH6, CLEC10A, CLEC1B, CNTN5, CPA2, CPM, CRTAM, CSF2RA, CTSC, CTSS, DDR1, DRAXIN, EDA2R, EFNA4, EPHB6, EZR, FLRT2, FRZB, GDNF, GFRA3, GZMA, HAGH, JAM2, KYNU, LAIR2, LAT, LAYN, LXN, MANF, MATN3, MDGA1, MSR1, NAAA, NBL1, NCAN, NGF, NMNAT1, NRP2, NTRK2, NTRK3, PDGFRA, PLXNB1, PLXNB3, PRTG, PVR, RGMA, RGMB, ROBO2, RSPO1, SCARA5, SCARB2, SCARF2, SIGLEC1, SMOC2, SMPD1, SPOCK1, TMPRSS5, TNFRSF12A, TNFRSF21, TNR, TUBGCP5, UNC5C, VWC2, WFIKKN1
Column: media-2.xlsx-14_NSPHS-Unnamed_1
Caption: and up to 5013 individuals (mean age = 49.6, percentage females = 56.1%, see **Supplementary Tables 11**)

Genes (75): ACVRL1, ADAM22, ADAM23, BCAN, CADM3, CD200, CD200R1, CD300C, CD300LF, CD38, CDH3, CDH6, CLEC10A, CLEC1B, CNTN5, CPA2, CPM, CRTAM, CSF2RA, CTSC, CTSS, DDR1, DRAXIN, EDA2R, EFNA4, EPHB6, EZR, FLRT2, FRZB, GDNF, GFRA3, GZMA, HAGH, JAM2, KYNU, LAIR2, LAT, LAYN, LXN, MANF, MATN3, MDGA1, MSR1, NAAA, NBL1, NCAN, NGF, NMNAT1, NRP2, NTRK2, NTRK3, PDGFRA, PLXNB1, PLXNB3, PRTG, PVR, RGMA, RGMB, ROBO2, RSPO1, SCARA5, SCARB2, SCARF2, SIGLEC1, SMOC2, SMPD1, SPOCK1, TMPRSS5, TNFRSF12A, TNFRSF21, TNR, TUBGCP5, UNC5C, VWC2, WFIKKN1
Column: media-2.xlsx-18_RS-Unnamed_1
Caption: and up to 5013 individuals (mean age = 49.6, percentage females = 56.1%, see **Supplementary Tables 11**)

Paper: PMC9949195
